Paper: PMC4853472
Source: Rummagene, which extracts columns of genes from supplementary tables. Genes are given as human symbols even where the study used another organism, and not in the table's order.

Column: ncomms11416-s2.xlsx-FADD-Protein_identifications_with_more_then_one_peptide
Caption: Supplementary Data 2All specific protein identifications for the different baits in this study
Genes (7): CSNK1A1, KIF2C, ITGA4, RIPK1, NDNF, FADD, TNIP1

Column: ncomms11416-s2.xlsx-A20-Protein_identifications_with_more_then_one_peptide
Caption: Supplementary Data 2All specific protein identifications for the different baits in this study
Genes (12): PLEKHB2, ITGA4, TRAF2, RCC2, ART4, TNFAIP3, SH3GL2, TNIP1, TBK1, CTSC, AZI2, TNIP2

Column: ncomms11416-s2.xlsx-NEMO-Protein_identifications_with_more_then_one_peptide
Caption: Supplementary Data 2All specific protein identifications for the different baits in this study
Genes (23): TNRC6B, NF2, IKBKB, MPHOSPH9, TNRC6A, NTPCR, IKBKG, POLD1, SACK1H, G3BP1, RNF31, CSNK1A1, CHUK, IDE, AMOT, ALMS1, PLK1, TBK1, CSNK1D, KIAA1671, CCDC14, PALS1, TCAF1

Column: ncomms11416-s2.xlsx-MYD88-All_protein_identifications
Caption: Supplementary Data 2All specific protein identifications for the different baits in this study
Genes (304): KPNA6, CIRBP, ABCB1, UCK2, GAK, TOE1, GCLM, AP3B2, CD44, NMD3, CNOT9, CAPZA2, CERT1, NTPCR, TIMP3, NUP43, SAE1, MTA1, ECPAS, DKC1, PLEKHB2, SLC6A6, ULK3, GLE1, DIMT1, FHOD1, PNO1, NABP2, DNAJB4, IRAK4, NUP214, NKRF, HERC4, RCL1, MAP2K6, USP24, PTGR2, PCOLCE2, FAT1, POLD2, ADAMTS1, SRPK1, WDR46, MAPRE1, EIF2B3, TRMT1, SMARCD2, GINS1, CKAP5, GET3, TTC4, SEPSECS, METAP1, DHX36, RAVER1, PSEN1, EXOSC4, RPA3, EIF2B2, RPA1, ATXN10, MAGOH, GATAD2A, BCCIP, RCC2, POP7, GTPBP1, CXCR4, ABCB11, DHRS11, DAZAP1, EIF1AY, FEN1, TOMM34, UTP15, WDR3, CARM1, EIF2S3, HECTD1, RPL32, TRMT5, NAE1, RBM4, NOB1, DDX18, PMM2, MEAK7, FANCD2, GPN1, FKBP3, FLII, COG2, CNOT11, UBA5, EXOSC6, NAA50, TARS1, CCAR2, TYMS, DCPS, CSTF3, UBE2V2, DUS3L, HSPA2, IMP3, ATG7, NOL6, SIRPA, RNF213, TRIP12, VPS18, DDX47, MINDY3, PPP6R1, USP19, RFC3, NCBP2, SMARCAD1, HGH1, DRG2, SCPEP1, SHBG, PABPN1, NCBP2L, MTREX, BAIAP2L1, YTHDF3, GALNT1, ANGEL1, OGT, UFL1, MORC3, DHFR, HEATR1, RANBP2, CMAS, SLC5A6, AKR7A2, PDPK1, CACHD1, FNBP1, YRDC, GSK3A, ISY1, UBE2Z, RNGTT, PWP2, RNF20, EPB41L4B, NGLY1, SLC47A1, PAFAH1B1, SRP19, RBM15, CMPK1, NFKB2, S1PR2, PELO, TMEM51, MYD88, GOLPH3, TIA1, OIT3, KHDRBS3, KTI12, SAR1B, FHL1, GIGYF2, DYNLT1, IRAK1, SACK1D, PRPF4, NOC4L, ROR2, G3BP1, WDR36, PRIM1, NUP85, RBM4B, LRRC47, TRMT61A, TCAF1, DPH5, UBQLN2, PUM1, RAB9A, ADH4, FKBP5, NCS1, ADAR, TENM3, NT5C, STAT1, G3BP2, CUL2, ELAVL1, NHLRC2, UPB1, SEPTIN6, WRAP53, NCBP1, MCMBP, MAP2K4, SEC23IP, TMEM178B, TRMT1L, POLR2E, RPL37A, VRK1, GAN, EIF2D, IPO8, PITPNB, UBXN6, PCYT2, ASB6, SMS, VCPIP1, C8orf33, USP7, POLD3, PKP2, WDR43, RPS19, HDLBP, TOP2A, RNF115, UBE3C, OSBPL3, CDC50A, SLAIN1, SERPINA11, GET4, PHB2, DHX40, TRMT6, CDK4, EIF2B4, ITGA4, PIK3R4, EPHB4, MYO6, NECTIN3, ZW10, SETD3, PRP4K, ZC3HAV1L, COLEC10, EIF3K, SMARCB1, LARP4B, CNOT8, MINDY1, TLE3, PIP4K2C, ATP6V1H, BUB1B, GLUL, OXSR1, EIF4G2, RPS27, F2RL1, RTCB, SNU13, PLEKHA1, RRP9, PRKAR2B, ORAI1, NAA11, PKN2, ITPA, THOC6, RAD50, CSRP2, BTF3, PTPRA, TRAPPC5, KIFBP, SCML2, EDC3, SMG9, MRE11, CSRP1, KIF3A, ANTXR1, GOLGA7B, DBNL, GAPVD1, POLD1, ILF2, MOXD1, PDLIM5, RNF126, UTP4, TBCD, HK2, GSK3B, UEVLD, NDRG1, ZNF598, CHAF1B, ZNHIT2, TSEN34, MID1

Column: ncomms11416-s2.xlsx-MYD88-Protein_identifications_with_more_then_one_peptide
Caption: Supplementary Data 2All specific protein identifications for the different baits in this study
Genes (67): DHFR, HERC4, PKP2, UBA5, MTA1, RBM4, G3BP2, VPS18, NECTIN3, NDRG1, PRPF4, NOL6, MYD88, ULK3, GATAD2A, KIFBP, RPA1, DAZAP1, PSEN1, MOXD1, TCAF1, PKN2, RCL1, PRIM1, MID1, CCAR2, PIP4K2C, PHB2, MINDY3, GTPBP1, UEVLD, DNAJB4, TLE3, CARM1, STAT1, RNF115, RTCB, FANCD2, OXSR1, RAD50, WDR36, HDLBP, KPNA6, HSPA2, ADAMTS1, CDK4, UBXN6, TYMS, RANBP2, RRP9, YTHDF3, G3BP1, TRMT6, GSK3B, OGT, SEC23IP, IRAK1, RNF20, ABCB1, IPO8, ELAVL1, SETD3, NTPCR, AKR7A2, ITGA4, PUM1, GAPVD1

Column: ncomms11416-s2.xlsx-TANK-All_protein_identifications
Caption: Supplementary Data 2All specific protein identifications for the different baits in this study
Genes (215): TRAF4, PARVA, TXLNA, LNX2, FHL1, RNF31, TEX9, CCDC112, KRT79, TRIP6, CKAP5, EPHB4, SIM2, ZWINT, HSPA2, GLRX3, ORAI1, FAS, TRAF5, HDLBP, PKN2, CNOT3, SLC26A2, OTUD7B, CDC23, AURKA, H2AZ1, AHNAK, NTPCR, CEP57, CHUK, ALDH7A1, NCS1, S100A16, NUP85, CDC6, TUBA1B, TBC1D31, SHBG, KIF2A, TNRC18, S100A6, ACTG1, TELO2, IFT54, WRAP73, CNOT2, KIF7, SDCBP2, CNOT1, JAK1, BIRC2, PKP1, POLR1B, GNPNAT1, DESI1, DYNC2H1, CSNK1D, KHDRBS3, GIT1, CEP290, CARM1, GPSM1, CNOT9, S1PR2, SSNA1, SNAP47, CNOT11, SASS6, WDR36, ATP5F1B, INTS7, NOC4L, RAB9A, PLK1, ULK3, MDH2, INSR, MIB1, TCAF1, C8A, NCAPG2, ITGA4, PSMB3, OXSR1, NOL6, GOLGA7B, KRT15, HEATR1, CSK, PRDX5, PLEC, TANK, PAFAH1B1, PFDN5, RHOJ, CD44, SERPINB5, KRT6B, PSEN1, ECPAS, KIF2C, PUSL1, CEP95, CNOT10, EIF4G2, RBM4, CETN3, MAN1A1, A2ML1, THAP4, CCDC77, TRIM29, AMOT, WDR46, CEP164, MOXD1, PICK1, TPM3, NMD3, EIF4E2, CETN2, UTP6, BAIAP2L1, CNOT7, CCDC138, ACADVL, TRAF2, PRIM1, S100A9, RNF41, IGLL5, PHB2, CNTFR, ENO3, PKP3, BZW1, EFNA5, C4A, PLEKHB2, EPS8, DNAJB4, RPL30, RNF126, PDPK1, CAPG, OBSL1, ANAPC7, F2RL1, IQGAP3, TXLNG, AMOTL1, IVL, GARRE1, CALML3, SLC22A5, ATP5F1A, GSK3A, RPL32, TMPRSS13, TNIP2, PELI1, SH3RF1, HS6ST1, MAPRE1, CEP135, RNF115, KIF14, TNIP1, PHLDB1, NF2, TBCD, MCTS1, MEAK7, ANXA4, VPS33A, NEK2, SPRR1B, TRAF3, PFDN4, UEVLD, ELOC, PRPF4, DHFR, RFC3, APOA4, PREP, PPP2R5D, ITGAV, PITPNB, IKBKB, CSNK1A1, CKMT1A, NDRG1, ERO1A, GIGYF2, IQCB1, GGA1, RRAS, GSK3B, AIP, TBK1, CLIP2, ZNF598, SERPINB4, HAPLN3, VPS53, SLC5A6, GLUL, GLE1, PDLIM7, G3BP1, UBASH3B, NLGN1, SAPCD2

Column: ncomms11416-s2.xlsx-TANK-Protein_identifications_with_more_then_one_peptide
Caption: Supplementary Data 2All specific protein identifications for the different baits in this study
Genes (87): FHL1, TRAF5, ATP5F1A, PLK1, PELI1, PKN2, TRAF3, NOC4L, PFDN5, PLEC, CALML3, KRT15, IGLL5, NF2, UBASH3B, CNOT3, MOXD1, GSK3A, DNAJB4, UEVLD, IVL, TCAF1, RNF115, SPRR1B, TELO2, ULK3, CHUK, TRIP6, EIF4G2, PDPK1, PITPNB, KRT6B, KRT79, NDRG1, TRAF2, KIF2C, CNOT1, AHNAK, MDH2, PICK1, ZNF598, CCDC112, KIF7, SASS6, TXLNA, TBK1, PKP1, CCDC77, TNIP1, NCAPG2, EPHB4, EPS8, CSNK1A1, CEP95, CSNK1D, SERPINB4, ATP5F1B, SDCBP2, IKBKB, TNIP2, PARVA, AURKA, ACTG1, IKBKG, CNOT9, ERO1A, CEP135, BIRC2, TXLNG, SERPINB5, HEATR1, NCS1, ECPAS, GSK3B, RFC3, GIGYF2, TANK, AMOT, PSEN1, PAFAH1B1, MIB1, IQGAP3, CNOT10, CCDC138, OBSL1, ITGA4, TBC1D31

Column: ncomms11416-s2.xlsx-RNF41-All_protein_identifications
Caption: Supplementary Data 2All specific protein identifications for the different baits in this study
Genes (70): PRKCSH, CCP110, AMOT, SLC26A2, THSD7A, CDC6, PCSK6, ATP6AP2, NAV1, DDTL, HGFAC, DMD, FZD7, TOMM20, TTC1, INSR, PRPH, ANGPTL3, ASB6, HOMER1, SIPA1L1, MEAK7, IGLL5, H2AZ1, TUBA1B, APOA4, FBXO34, PRPSAP1, LZTS3, ITGA4, AP2S1, LNPEP, G3BP1, TNIP2, DBI, PPFIA1, CEP97, NDRG1, LZTS2, MOXD1, BIRC6, PPP2R5D, SNTB2, SIPA1L3, IGF1R, SNU13, IFFO2, NEK2, CNIH4, ENOPH1, GOLPH3, PLEKHB2, JAK1, DTNA, YIPF5, TMED5, CSNK1A1, CARM1, HPRT1, HOMER2, TMEM222, MYO1D, SHTN1, DTNB, RNF41, CSF1R, EML6, PRIM1, CTNNAL1, RFC3

Column: ncomms11416-s2.xlsx-RNF41-Protein_identifications_with_more_then_one_peptide
Caption: Supplementary Data 2All specific protein identifications for the different baits in this study
Genes (26): CSNK1A1, JAK1, TTC1, NAV1, INSR, PRKCSH, IGF1R, LZTS2, ASB6, SIPA1L3, PRIM1, ENOPH1, CTNNAL1, ANGPTL3, TNIP2, PPFIA1, NEK2, DTNA, DTNB, SHTN1, RNF41, PRPH, BIRC6, TUBA1B, DMD, AP2S1

Column: ncomms11416-s2.xlsx-A20_TNF-All_protein_identifications
Caption: Supplementary Data 2All specific protein identifications for the different baits in this study
Genes (46): ADAM15, TAX1BP1, NDRG1, GOLT1B, IKBKG, RIPK1, PCDH20, CD82, LRRC69, TBK1, ORAI1, SH3GL2, CST3, RBP4, F2RL1, ITGA4, ACTG1, SLC6A6, HSPA2, TNFRSF1A, PYGM, TNIP1, TRAF2, FZD7, GALNT1, LAPTM4B, FAT1, MINK1, PSEN1, TRADD, SEPSECS, FBXO34, SLC26A2, THAP4, SHBG, OPTN, TNIP2, TTYH2, S1PR2, TNF, ROR2, TNFAIP3, SLC35F2, AKR1A1, ARL6IP1, PLEKHB2

Column: ncomms11416-s2.xlsx-A20_TNF-Protein_identifications_with_more_then_one_peptide
Caption: Supplementary Data 2All specific protein identifications for the different baits in this study
Genes (12): TNF, TAX1BP1, TNIP1, TNIP2, TNFRSF1A, ITGA4, RIPK1, TBK1, TNFAIP3, TRADD, PLEKHB2, TRAF2

Column: ncomms11416-s2.xlsx-Simvastatin-All_protein_identifications
Caption: Supplementary Data 2All specific protein identifications for the different baits in this study
Genes (45): CTU1, GALNT1, TMED9, SQLE, VAMP4, PDIA4, RAB18, FHL1, AURKA, SLC46A1, FABP1, SBDS, MOXD1, EIF1AY, RAB4A, KIAA0319L, REEP1, TMEM33, SH3GL2, LAMTOR5, PRKCSH, ATP6V0C, UBIAD1, KRT6B, GINS1, HMGCR, REEP2, SORT1, AKT3, REEP5, DDTL, DBI, EIF3G, CALR, SARM1, CNPY2, TMED5, VPS37D, SPRYD7, RETREG3, ARL6IP1, SLC7A11, SRP19, CFP, LNPEP

Column: ncomms11416-s2.xlsx-Simvastatin-Protein_identifications_with_more_then_one_peptide
Caption: Supplementary Data 2All specific protein identifications for the different baits in this study
Genes (13): TMEM33, CALR, SARM1, KRT6B, HMGCR, REEP2, ARL6IP1, CTU1, PDIA4, KIAA0319L, UBIAD1, SQLE, AURKA

Column: ncomms11416-s2.xlsx-Tamoxifen-All_protein_identifications
Caption: Supplementary Data 2All specific protein identifications for the different baits in this study
Genes (58): REEP1, SSNA1, ARL6IP1, VAPA, CALU, DCAKD, GPR107, HSD17B4, CALR, REEP5, SEC61B, WDR36, REEP2, SLC5A6, LRRC59, SORT1, TBL2, MINK1, ESYT1, TMPRSS13, EPHX1, RNF5, RTN4, EI24, DNAJB12, UBQLN2, NDFIP2, ECE1, ITPRIPL1, RTN3, HACD3, ENPP4, RETREG3, ATL2, GOLGA7B, SREBF2, REEP6, SLC7A11, PRSS3, NCS1, REEP4, PRAF2, SSR3, ZMPSTE24, PCSK5, GOLGB1, HSD17B12, CFP, TAOK2, GRAMD4, SEMA4G, SEC61G, CYP51A1, TMEM33, HACL2, GOLT1B, RAB18, ESYT2

Column: ncomms11416-s2.xlsx-Tamoxifen-Protein_identifications_with_more_then_one_peptide
Caption: Supplementary Data 2All specific protein identifications for the different baits in this study
Genes (18): TBL2, ESYT2, REEP5, ESYT1, CALR, ECE1, RTN4, ARL6IP1, TMEM33, SEC61G, GOLGB1, REEP6, VAPA, REEP4, SSNA1, HSD17B4, SORT1, UBQLN2

Column: ncomms11416-s2.xlsx-Reversine-All_protein_identifications
Caption: Supplementary Data 2All specific protein identifications for the different baits in this study
Genes (41): GEMIN5, DYNC2H1, TMX1, GOLGA7B, NQO2, PPM1L, MBTPS1, HTRA3, RPS6KA1, ZNF827, NEK2, GOLGB1, FKBP3, NDFIP2, GOLT1B, SLC5A6, BZW1, CTNNA2, TMEM9, CDC50A, EIF3G, INSR, GPR107, NT5C, SLC7A11, AURKA, YIPF5, SORT1, GAK, MYO1D, CAMKV, SRP19, DNPH1, MST1R, LMAN1, C1QBP, APMAP, USP7, SPRYD7, IGF1R, MELTF

Column: ncomms11416-s2.xlsx-Reversine-Protein_identifications_with_more_then_one_peptide
Caption: Supplementary Data 2All specific protein identifications for the different baits in this study
Genes (7): GEMIN5, IGF1R, INSR, AURKA, NQO2, DNPH1, GOLGB1

Column: ncomms11416-s1.xlsx-PRS-RRS-Unnamed_3
Caption: Supplementary Data 1Results obtained with binary Virotrap for positive (PRS) and random reference sets (RRS)
Genes (156): BAD, MYBL2, NFIB, PTK2, NKX2-5, CKB, PPP1R1A, ATF3, PDGFRA, ARF1, PRKAR2A, GPR18, CEBPG, HNRNPM, PEX19, BMP5, LCP2, ACVR1, CDK2, GRB2, SKP1, DEFA1, PML, PROS1, GADD45A, ERBB3, RXRB, OSM, P2RY6, RFX3, NUDT2, GP1BA, RBM3, GALK1, SMAD4, BAK1, RHOC, PPP1R12B, ATP5PO, EMD, CD2, ETF1, GRIK2, FKBP3, CCND3, SMAD3, AKT1, VEGFD, CENPA, JUNB, RHOA, LMNA, MCM2, CA2, CANX, FANCA, TNFSF10, RAB3B, MX2, GCDH, NF2, PSMD5, NDP, MAPK7, FAS, CD81, LUM, PPP3CA, CD151, SERPINB3, CXCL1, S100A6, ITPA, S100A1, LSM3, B2M, PDE9A, ITPK1, MOBP, ARSA, TRAF6, CASP2, HMGB1, LAMP2, GTF2F1, CNN1, BYSL, PPP6C, PDGFRB, IGF2, MAOB, BDNF, CLPTM1, HDAC1, PFDN2, CBLB, XIAP, ARHGAP1, RGR, CGA, FGF1, GPD2, ORC2, SCARB1, HLA-DMB, SMAD1, FEN1, MAD2L1, FABP5, RPA2, PSMD4, H1-2, APOD, BTC, CRK, PDHB, NR3C1, CDKN1B, PBX2, INPP1, SLC25A6, DDIT3, CDKN1A, RAC1, HCLS1, NCBP1, NONO, HIF1A, MNAT1, COPB1, PSMD12, NT5E, GABRA2, GRAP2, PTPN11, RET, TP53, RAF1, NAT2, LGALS3, CD34, DUT, DLX4, FABP4, FABP7, SCN2A, RIPK2, PEX14, RCC1, MAFG, ASS1, PDE4D, DR1, IFIT1, JAK3, SHMT2

Column: ncomms11416-s1.xlsx-PRS-RRS-Unnamed_4
Caption: Supplementary Data 1Results obtained with binary Virotrap for positive (PRS) and random reference sets (RRS)
Genes (157): RAB3IP, KHDC4, FANCG, CD58, BEST1, UGGT2, BNIP2, HBZ, CXCR2, GRB2, MCM3, CWF19L1, NTF4, MCM5, SRC, LGALS3BP, CTCF, BOC, DNAJA1, NDFIP1, ARL6IP6, SNX21, SEMA4G, PEX3, TNFSF10, PTK2, TEAD4, ZC3HC1, ATAD2, STX5, RPA3, CRIPT, MCM10, LAT, BCL2L1, ARHGEF15, RIC3, CRADD, TSTD2, KLHL6, ZNF440, NQO2, SF3A1, PRRC2B, PPP3R1, HLA-B, FOS, GMPPA, CCNA1, PTPN11, ATP6V1D, CASP9, TM4SF4, WDR41, MAD1L1, ARMC1, PHF21B, S100B, NCK1, PSEN2, NPC2, EIF3E, HLA-A, DDIT3, MAP2K5, ARHGAP1, NOD1, ZCCHC9, ABCF3, NFE2L1, NUDT4, DCTN6, PEX16, PSTPIP2, PEX19, FRS2, VILL, LSM3, VAV1, BTRC, CDK6, ZKSCAN4, CKS1B, SALL2, UBE2G2, S100A7, GCG, SMAD4, SKP2, HPCAL4, TAB3, MRPS25, TRIM26, TCL1A, ZBTB25, STK25, NECTIN2, DR1, PDGFRB, CLEC2D, TNFRSF10B, HGS, BATF, RAP1A, HNRNPLL, DCP1A, ORC4, ARFIP2, EZR, PPIL3, NRG1, LSM2, PEX11B, SGK3, CGB5, ZBTB16, SYCE1, NPDC1, HBA1, PCNA, DRAP1, FGFR1, NUP37, DBN1, LMNB1, IGFBP4, SLC22A15, GRAP2, MCMBP, STAC3, ZNF213, ZNF350, CASP7, CASP3, CXCL11, PTPRS, FGF18, GTF2F2, HLA-C, LMBR1L, FANCC, ATOH7, MCCC1, SLC39A14, RB1, MUC7, RAN, HSP90AA1, RELA, TIRAP, RAD23A, PDPK1, CSGALNACT2, TP53, SLC35G2, RACK1, L3MBTL2
